Paper: PMC12751010
Gene lists read by software from the paper's tables and supplementary files (Rummagene). Names were converted to human gene symbols, whatever the organism studied; row order is not kept.

Column: jo5c02769_si_001.pdf-5-C4; jo5c02769_si_001.pdf-6-C2
Genes (8): C5, C4A, C12orf57, C9, C6, C2, NUCLEOLIN, C3

Column: jo5c02769_si_001.pdf-6-C1
Genes (7): C6, C5, C3, C2, C12orf57, C9, C4A

Column: jo5c02769_si_001.pdf-20-C3
Genes (6): C5, SUPT20H, C12orf57, C9, C4A, C2

Column: jo5c02769_si_001.pdf-20-C2
Genes (6): C6, C5, C3, C4A, C9, C12orf57

Column: jo5c02769_si_001.pdf-20-C1
Genes (6): C4A, C6, C9, C3, POLR3H, C12orf57

Column: jo5c02769_si_001.pdf-25-C4
Genes (10): NUCLEOLIN, PLAC8, C5, TBL1XR1, POLR3H, BBS9, SUPT20H, C6, C12orf57, C7

Column: jo5c02769_si_001.pdf-26-O24
Genes (12): C5, C12orf57, BBS9, C7, C6, TBL1XR1, C3, NUCLEOLIN, PLAC8, SUPT20H, C2, C4A

Column: jo5c02769_si_001.pdf-27-O24; jo5c02769_si_001.pdf-28-C1
Genes (7): C3, C5, C6, C12orf57, C4A, C2, C7

Column: jo5c02769_si_001.pdf-27-C23
Genes (8): C3, C5, C6, C2, C12orf57, C7, C4A, NUCLEOLIN

Column: jo5c02769_si_001.pdf-28-C2
Genes (6): NUCLEOLIN, C3, C5, C7, C4A, C6

Column: jo5c02769_si_001.pdf-28-C16
Genes (7): C7, C5, C4A, PLAC8, C3, C6, C2

Column: jo5c02769_si_001.pdf-32-N10
Genes (7): C7, C6, C4A, C3, C9, C2, C5

Column: jo5c02769_si_001.pdf-36-C4
Genes (6): C6, C7, PLAC8, C3, NR4A1, C5

Column: jo5c02769_si_001.pdf-36-C3
Genes (5): C9, C4A, C7, C6, C5
